Paper: PMC9135724
Source: Rummagene, which extracts columns of genes from supplementary tables. Genes are given as human symbols even where the study used another organism, and not in the table's order.

Column: 41467_2022_30526_MOESM5_ESM.xlsx-Data_2-Unnamed_6
Caption: variants’ statistic of a personal genome. On average, an individual carried 3,068,811 SNVs and **2**  Supplementary Data 2
Genes (485): ZNF687, COL4A3, UBA5, ACOX2, ABCA4, RCBTB1, NR5A1, AP4M1, TRIOBP, LTBP2, CUBN, CSRP3, FBXL4, PAH, IFT140, ATM, MOCS2, RIMS1, ZP1, SLC22A5, NR0B2, BRDT, CASQ2, GCNT2, PKP2, BLM, GRHL3, ANXA11, DUOXA2, IFT43, COL1A1, BRIP1, FIG4, ITGA8, B4GALT7, CDAN1, KCNJ11, MESP2, CDK5RAP2, CDH23, ARSA, BBS2, EVC2, CEP290, MYH2, FBP1, UNC80, RSPH4A, IL17F, MMP20, LGI4, DSG4, FANCL, SLC26A2, MKS1, AMPD3, ROM1, FAT1, FSHR, SERPINB7, AP5Z1, DOCK6, HRG, HTRA1, PTPN23, CENPF, DNAAF5, VWF, F7, ACP4, ARHGAP11A, CPT2, SLC17A9, SLC19A2, C7, GREM2, EGFR, CELSR2, SLC24A5, DPYS, CRYBA1, TGM1, TECTA, NPHP3, GJB6, KLHL10, IL17RC, SLC26A4, ILDR1, NEU1, MFSD8, CEP55, GDAP1, DCC, RPGRIP1L, VARS1, ALOX12B, ESCO2, FLG, TMPRSS3, MCPH1, TGM5, SERAC1, SLC19A3, PEX10, FARS2, SGSH, SLC37A4, MOCS1, SPG7, TGM6, TSEN2, PCCB, BBS10, DMBX1, DMGDH, GPNMB, CEACAM16, SGCG, CYP4V2, MYO15A, LBR, ACTA2, MAK, SNCB, TOR1A, SLC25A13, RPGRIP1, CLCN1, BEST1, GCDH, SMAD9, PDE11A, CPLANE1, SYCP3, SLC25A20, GBA2, FCSK, PRX, RNF135, FANCA, C9, CYP2C8, DARS1, TRPV6, DUOX2, SLC25A15, PEX1, PROM1, OTOA, GBA1, ATP7B, CYP27B1, GUSB, SPG11, PEPD, SEC23B, POLR1C, ACADM, CHKB, PMM2, PKHD1, WDR72, KRT25, HNF4A, DAG1, GAA, USP53, SCN9A, DOK7, ACADVL, ERCC8, NPHS2, OSMR, MTRFR, BTD, NDUFA11, TGFBI, ADAMTSL4, VWA8, L2HGDH, MUTYH, LRP5, SLC12A3, USH2A, SPINK5, PDHX, RARS1, SLC22A12, TACR3, STAR, PEX13, RDH5, BCHE, TTC21A, RNF213, ENPP1, MVD, AHI1, RSPH3, SPEF2, ALMS1, PEX2, MSX1, PROS1, TYR, PRSS1, OTOG, TECRL, ERBB4, BLK, NGLY1, RSPH1, SLURP1, CLN6, PLEKHG5, HBA2, PHKB, COLQ, ITGB6, RNF31, LAMC2, LIG4, PRUNE1, MYO7A, MYLK, SLC6A5, ACADSB, MLPH, TBC1D24, BLTP1, PLA2G6, ALDH3A2, MMUT, EYS, WRN, NCF2, RAD50, OTOGL, TGIF1, ECEL1, MATN3, SGCA, KCNE2, SLCO2A1, PADI6, CPZ, TNFRSF13B, EIF2B2, TBCE, SRD5A2, DNAI1, TH, NPHS1, CFTR, CNGB3, GJB3, AGTR1, CRAT, CLDN16, SBDS, APOE, FMO3, THBD, F11, GJB2, MTR, ALDH18A1, VEGFA, TMC6, MMACHC, MTSS2, SPINK1, OCA2, DYSF, DNAH5, WNT10B, PIGN, RECQL4, FAH, COQ2, POMGNT1, TTC7A, GATA4, OTOF, PDE1C, APP, ASS1, ABCC8, NTRK1, SBF1, HBB, RP1L1, KCNQ1, ACADS, B9D1, PYCR1, F5, COL7A1, ALDH1A3, MC4R, ITGB3, PNPO, TSLIG3C, HOGA1, CD36, APOA4, PEX26, ACKR1, NOTCH3, IVD, PLEKHG2, IL10RA, NPHP1, CC2D2A, TSFM, PTPN11, SCN5A, RTEL1, DHODH, DHCR7, ABCC6, CD3G, CAT, PAX2, CLN5, SLC3A1, ALDH6A1, VPS13B, UNC13D, MCCC1, LOXHD1, GFM1, GALT, MAN1B1, ITGA2B, SERPINC1, MPL, RECQL, APOC3, TWNK, SUN5, BCKDHB, EIF2B3, DNAH11, CANT1, CPS1, APTX, RTN4IP1, HSD17B4, KIAA0586, FANCC, AIRE, GNMT, TTN, USH1C, PRNP, SCO2, SEC24D, PIGQ, CNGA1, CYP27A1, RBBP8, ALOXE3, CYP1B1, ADA2, PTS, PYGL, TGFBR2, BRCA2, PINK1, ADAMTS13, PDE6A, POR, WFS1, TYRP1, ALDOB, ABCG5, SLC29A3, APOB, CRX, GNE, BMPR2, SLCO1B1, GALNS, HPS6, TMEM216, G6PC1, HPS3, GNPTAB, AGXT, CASP8, OSGEP, MYH7, HSPA9, ADA, MTRR, SEC63, DNAH1, FYCO1, LIPH, GPR161, CRB1, TEK, FKTN, LMNA, CTNS, PEX7, CYP17A1, ZMPSTE24, NBN, CLCNKB, HNF1A, IFIH1, INPP5E, LAMA2, ZNF644, SECISBP2, HPGD, SMARCAL1, PKD2, TSHR, P4HA2, SACS, PGAP1, ASPM, CRYGA, RYR2, NF1, TCIRG1, TMC1, ACAT1, FPGT-TNNI3K, CYP4F22, HAX1, RYR1, RAD51D, PLOD3, PEX12, ABCB4, HEXA, EVC, BSCL2, KCNA5, NPC1, SH3TC2, PYGM, GCKR, PMFBP1, MAPK7, DYNC2H1, GRM6, MRE11, MTMR2, SLC7A7, AGL, FBXL3, TUBB1, RDH12, FDXR, TOE1, ETFDH, DRC2, RARS2, CYBA, LDLR, FUT2, TBX6, CRB2, SPATA7, LZTR1, IDUA, IQCB1, SDHA, HMGCS2, EDNRB, CAPN3, ETFB, PROC, GRHPR, POLG, BARD1, PHKG2, GALC, WDR62
